Paper: PMC10685252
Source: Rummagene, which extracts columns of genes from supplementary tables. Genes are given as human symbols even where the study used another organism, and not in the table's order.

Column: main.nxml--Name_of_primer
Caption: reverse sequences of the qPCR primers, which were created and synthesized, are displayed in **Table 1**  Primer sequences for RT-qPCR analysisGAPDHFXRLXRαCYP7A1CYP8B1CYP27A1ABCA1ABCG1HMGCR-R
Genes (7): CYP27A1, NR1H4, ABCA1, CYP8B1, ABCG1, GAPDH, CYP7A1
